Source: Rummagene, which extracts columns of genes from supplementary tables. Genes are given as human symbols even where the study used another organism, and not in the table's order.

Genes (5): GRM3 GRM8 GRM7 GRM6 GRM5
Column: jcm-10-01475.nxml--Receptors_Splice_Variants
Caption: groups I, II and III based on receptor structure, ligand selectivity and physiological action (**Table 1**)  General properties of mGluR family. Genes encoding eight mGluR subtypes have been identified, many with multiple splice variants described here as a-f. mGluRs are subclassified into three groups based on sequence homology, synaptic localization and mechanism of action. Group I includes mGluRs 1 and 5, Group II includes mGluRs 2 and 3, and Group III includes mGluRs 4, 6, 7, and 8mGluR1a,b,c,d,e,fGRM5mGluR2GRM3mGluR4GRM6GRM7GRM8

Paper: PMC8038150
